Paper: PMC12127413
Source: Rummagene, which extracts columns of genes from supplementary tables. Genes are given as human symbols even where the study used another organism, and not in the table's order.

Column: Table1.docx-0-Unnamed_0
Genes (10): CSF2, FABP2, HP, IL10, IL17A, IL17F, IL21, IL22, IL4, IL6

Column: Table1.docx-1-Unnamed_0; Table1.docx-5-Unnamed_0
Genes (10): FABP2, HP, IL10, IL17A, IL17F, IL22, IL4, IL6, LBP, TNF

Column: Table1.docx-4-Unnamed_0
Genes (8): CSF2, FABP2, HP, IL17A, IL17F, IL21, IL22, IL6

Column: Table1.docx-10-Test_Result_Variable_s; Table1.docx-11-Test_Result_Variable_s
Genes (9): FABP2, HP, IL10, IL17A, IL17F, IL22, IL4, IL6, LBP
